Paper: PMC11763709
Source: Rummagene, which extracts columns of genes from supplementary tables. Genes are given as human symbols even where the study used another organism, and not in the table's order.

Column: cells-14-00063.nxml-Table_4-Category
Genes (24): CENPA DNMT1 E2F1 ETS1 ETS2 ETV5 KAT7 KDM6A KMT5A LIG1 MCM10 NR2C2 PRKDC RAG1 SLBP SMARCC1 SMARCC2 SMUG1 SOX2 SUPT16H SUV39H1 TDG UNG WDR5

Column: cells-14-00063.nxml-Table_4-Substrate
Genes (11): COP1 COPS8 DCAF1 DCAF11 DCAF13 DCAF7 DCAF8 DDB2 DNMT3A DTL PHIP

Column: cells-14-00063.nxml-Table_5-Mammalian_DCAF
Genes (10): COP1 DCAF1 DCAF11 DCAF12 DCAF13 DCAF5 DCAF7 DCAF8 DDB2 PHIP
